Gene lists read by software from the paper's tables and supplementary files (Rummagene). Names were converted to human gene symbols, whatever the organism studied; row order is not kept.

Genes (33): RWDD2B ACSF3 NUDT19 PLA2G1B ZMAT2 GET4 ACY3 DHRS9 UBE2Q2 SUCLG2 PRDX2 IL34 RTN3 GLRX TRIM69 ACRBP DNAJB4 CHD5 IL20RB ARMC5 TTC19 KIF16B TEX12 ASL CREB3L3 PCTP HES5 BCO2 VAV1 MPIG6B FMN1 LRRC59 SLCO3A1
Column: ALZ-21-e14496-s003.xlsx-S4-Unnamed_8; ALZ-21-e14496-s003.xlsx-S17-Unnamed_14

Genes (170): LY6E ISG15 REC8 GZMA PARP12 PLPP5 IFI35 CD8A CEACAM1 IFI44L HERC6 PYHIN1 IL32 IL6ST GCH1 SPATS2L CD79A DTX3L GBP5 SCN3A ABLIM1 PSMB8 NIBAN3 IFITM1 NOG P2RY14 CD19 OSBPL10 PSMB10 BANK1 APOL2 MAL BTLA KIF5C NLRC5 IFIT3 PARP9 KIF21A TSHZ2 IFIH1 TSPAN13 HERC5 STAT2 MOV10 BST2 HNRNPLL TBC1D4 RNF213 KIF16B PML BLNK DSC1 PCSK5 PTPRK MCOLN2 WDFY1 CMTR1 CD2 COL19A1 AIM2 TGFBR3 AK5 BCL11A SCML1 TRIM21 LARGE1 ADAR SECTM1 CR2 ADAM23 ZBP1 ETV7 DENND5B TMEM268 FRMD3 CCR7 PCDH9 STRBP RTP4 OASL APOL6 BATF2 PSME1 ATP10A CXCR3 TCF4 SORCS3 ABCA6 IFIT5 TRAFD1 APOL1 OAS3 ABCB4 TNFAIP6 GADD45B SLC16A10 DHRS9 AFF3 LMO7 DNAJC3 CAMK4 IL2RB RWDD2B SH2D1B IFIT2 EIF2AK2 EBF1 GIMAP4 ANKRD22 IRF9 SAMD9L CD274 SATB1 GZMK DDX60 PDCD1LG2 CDCA7L KRT72 LRP6 CNKSR2 TAP1 TAP2 BACH2 FHIT PRKCA RIGI SRBD1 MYO6 CD22 KLRF1 EOMES NMI PDE3B OAS1 CD72 DACT1 NUB1 SAMD9 EPHX2 SPRY1 IFIT1 KLRG1 CCL5 VAMP5 PARP14 UBE2L6 DSP FCRL2 FCRL1 OAS2 ITGB1 LIX1 TRIM22 PAX5 PZP TXK IRF1 SERPING1 IFI44 CA6 APBA2 EPSTI1 NT5E IFI16 MX1 PLSCR1 TCEA3 GBP4 GPR171 WARS1
Column: ALZ-21-e14496-s003.xlsx-S6-Unnamed_5

Paper: PMC11936765
